Gene lists read by software from the paper's tables and supplementary files (Rummagene). Names were converted to human gene symbols, whatever the organism studied; row order is not kept.

Genes (5): ACMSD KMO KYNU QPRT TDO2
Column: oncotarget-07-6506.nxml--Unnamed_0
Caption: microarray data from patients with invasive breast carcinoma (cBioPortal; PAM50 series) [119, 120] (Table **1B**)  KP enzymes mRNA expression by human breast cancer subtypes from PAM50 series/cBioPortalmRNA changesTDO2KMO3HAOKYNUACMSDQPRT

Paper: PMC4872729
